Paper: PMC3180378
Gene lists read by software from the paper's tables and supplementary files (Rummagene). Names were converted to human gene symbols, whatever the organism studied; row order is not kept.

Column: pone.0025052.s002.doc-0-Genes
Caption: sense and antisense primer sequences, corresponding PCR condition, and product sizes were shown in **Table S1**  PCR primers and condition for gene analysis. (DOC)  Click here for additional data file
Genes (10): GAPDH, MAGEL2, MEST, NDN, PEG10, PEG3, POU5F1, SGCE, UBE3A, ZIM2
